Paper: PMC5921570
Source: Rummagene, which extracts columns of genes from supplementary tables. Genes are given as human symbols even where the study used another organism, and not in the table's order.

Column: mbc-29-1021-s002.xlsx-Set_1-Gene_name
Caption: Click here for additional data file
Genes (57): OCLN ATXN3 PLPP3 TECR DMD JAG1 FMO5 ABCB6 NGLY1 SDC2 HM13 DHCR7 RNF5 RAB1A UBB SNTB1 ITM2B INSR ITM2C SLC31A2 RPN2 VTI1B MSMO1 H2BC12L MCL1 RDH11 FADS2 APOB LRP1 CHIC2 VAMP3 ADAM9 PLLP JAK1 STOM HSPA5 PGAM1 AUP1 PKP4 SUMO2 ICAM1 BAG2 ACTG1 NEDD8 ACSL4 RHOB ARL8B PTTG1 CLINT1 CADM1 KRT8 OSTM1 HNRNPK CDIP1 ASGR1 PLIN2 ZMPSTE24

Column: mbc-29-1021-s002.xlsx-Set_2-Gene_name
Caption: Click here for additional data file
Genes (187): SELENOI FAF2 OPTN ADRM1 BCL10 RPN1 MPZL2 CLN3 SNTB1 MXRA8 REEP3 FADS1 SLC46A1 TMUB1 C5orf15 CADM1 HM13 VTI1B FYCO1 EMG1 COG1 BCAP31 UBE2N TRIM4 TAP2 SLC35C1 RNF5 VAMP5 DAG1 JAG1 REEP4 OCLN SLC31A2 EMC7 SPART YIPF4 SIRPA PCNA HSDL1 EVA1A TMX3 MFN2 MSMO1 RRBP1 CMIP MGST2 FLOT2 CDIP1 EEF2 APOC1 RER1 EEA1 NSDHL PTH2 MERTK CLINT1 REEP5 FLOT1 ABCC5 VTI1A NOMO1 TTYH3 IKBIP ATP6V0A1 RDH11 STT3B RHOB EMC6 STAM NOMO3 PEG10 WWP2 BIRC6 ROBO1 ITM2B PPP2R1A GINM1 ERH H2BC12L SDC4 F11R TRAF3 CEMIP2 ASGR2 NEDD8 INSR MYH9 AUP1 YIPF3 FGFR4 ARL6IP5 KRT8 ZNRF3 ACSL4 RAP1A APOE FABP1 DLK1 UBB SLC30A1 ICAM1 ATXN10 WWP1 ABCA1 TNIP1 STOM ADGRG1 TFRC MPZL1 PLPP3 CD320 FADS2 EPCAM BTAF1 STX12 CUL5 OSTM1 ITCH TECR IGF2R ACSL5 IKBKG VASN MFAP3 NF1 IL32 JAK1 APOB RAC1 ACSL3 ABCD1 DIP2B PLD1 BFAR VDAC1 NGLY1 PLS1 NKD1 RAB1A PLIN2 TMX1 APLP2 SNX1 RAB5C MET STT3A FRAS1 TMPPE VAMP8 PTPRF PTTG1 ABCB6 SORBS3 GNA11 LITAF PLLP ASGR1 BAG2 CHIC2 SURF4 NT5C3A PAQR9 EXOC5 ACTG1 REEP6 TXNIP ERBB3 ABCC3 DSG2 NBR1 DHCR7 RTN3 OSMR SERPINA1 PPIA SYS1 ADAM9 VAMP3 THEM6 ITM2C RHOC GPT SLC1A4 EPHA2 STX4 ATP7B RPN2

Column: mbc-29-1021-s002.xlsx-Set_4-Gene_name
Caption: Click here for additional data file
Genes (82): VTI1B SLC31A2 HMGA1 CD320 RPN2 CADM1 PEG10 DHCR7 OSTM1 RNF5 ADAM9 VAMP3 H2AX ABCB6 RAB35 ITM2B NUP93 ABCC3 RAB1A PLIN2 ERH EEA1 TXNIP HGS UBB SPART RAP1A GNA11 APOB PLLP SLC1A4 DLK1 BTAF1 TTYH3 HNRNPC RHOB TPH1 ATXN10 NGLY1 SNTB1 LRRC3 PLPP3 ARL8A SDC4 ICAM1 C5orf15 F11R STAM VAMP8 STX4 MERTK JAK1 H2BC12L FADS2 BAG2 ITCH RDH11 PLIN3 EMC6 GINM1 ZMPSTE24 APOE CLN3 OCLN KRT8 ARL8B SORBS3 TFRC UBE2N SLC44A1 IL32 CUL5 ACTG1 RAB5C FYCO1 JAG1 EVA1A RAB7A AUP1 NEDD8 ITM2C SLC46A1
